Paper: PMC11335758
Source: Rummagene, which extracts columns of genes from supplementary tables. Genes are given as human symbols even where the study used another organism, and not in the table's order.

Column: 41419_2024_6999_MOESM3_ESM.pdf-0-Unnamed_0
Genes (57): ABCG1, ACTG1, ADPGK, ALB, ANKRD7, APOO, ARPC2, ARPC4-TTLL3, C4A, CLIC1, CORO1A, FLNB, FLOT2, GSN, HLA-A, HLA-DRB1, HNRNPA1, HNRNPD, HNRNPM, HP, HSP90AA1, HSPA5, IGK, ILF3, KRT10, KRT14, KRT9, MYO5A, NFATC2, NPM1, NUCLEOLIN, PA2G4, PPP1CC, PPP1R9B, RBM14, RPL18A, RPL23A, RPL29, RPL35, RPL4, RPL5, RPLP0, RPS12, RPS13, RPS15A, RPS16, RPS3A, RPSA, SAMD3, SHKBP1, SLC25A11, SRSF2, TAP2, TECR, TUBA4A, TUBB6, U2AF1

Column: 41419_2024_6999_MOESM3_ESM.pdf-1-Unnamed_0
Genes (66): AGK, ARF4, ATP5MG, BANF1, BTF3, C4BPB, CCT8, CLTA, CNP, COX4I1, CSNK2B, DDOST, DDX20, DDX21, DDX3X, DDX5, DSTN, EBI3, EIF3B, EMD, EWSR1, FARSA, FBL, GEMIN2, GPN1, GSG1, HLA-A, HLA-C, HLA-DPB1, HLA-DRB3, ICAM1, IGL, LAMA4, LMAN1, MAP4, MBNL1, MCM3, MICOS13, MTHFD2, MYH11, NDUFB10, PDLIM4, POLR2B, POTEJ, PRKAR1A, PROS1, RAG1, RALB, RAP2A, RCC2, RPL36A, RPL39, RTCB, SERBP1, SHMT2, SNRPD3, SPECC1L, SYNCRIP, SYNE2, TMPO, TRAF3, USO1, USP9X, XPO1, YWHAG, YWHAZ

Column: 41419_2024_6999_MOESM3_ESM.pdf-2-SRP14
Genes (70): ABCF2, ATP1A1, BRIX1, CAMK2G, CCDC47, CHMP1A, COPG1, DHX29, DLD, DNAJC10, DNAJC13, DOCK8, DPY19L1, DYNLL1, EBNA1BP2, EEF1D, EIF1AY, EIF3D, EXOC1, FARSB, FKBP3, FXR2, GNL3, GTF2I, H1-5, HLA-A, HLA-DQB1, HP1BP3, HTRA2, IRF4, JAK3, JUNB, KRT6C, KSR1, LDHB, LGALS1, LSP1, MIB1, MYO9B, MYOF, NDUFA13, NDUFB5, NSUN2, NUP155, POP1, PRKACA, PRKAR2A, PSMC4, PTPMT1, PTPN1, RFC4, RIC8A, RUFY1, SDCBP, SEC22B, SLC67A1, SLC7A1, SNRPE, STING1, STRAP, TIMM23B, TMCO1, TOMM20, TOP2B, TP53, TRIM26, TSLIG3A, UBE2G2, UNC45A, VCAM1

Column: 41419_2024_6999_MOESM3_ESM.pdf-3-NDUFS2
Genes (75): ABCE1, ADD2, ALDH3A2, ALDOA, ALG1, AP2S1, APOBEC3D, ATXN2L, CACNA2D1, CLIC2, CLPB, CNN2, CYBC1, CYTIP, DAD1, DCP1B, DENND2D, DERL2, DGKE, DHCR24, DNAJA3, ECPAS, EIF5A, ERAL1, ETFA, FAM162A, GK, H1-10, HEATR1, HLA-B, HUWE1, IKZF1, LYST, MCCC2, MCM7, MCU, MDH2, MICAL3, MRPS15, NCAPD3, NDUFAF5, NUDC, NUP133, NUP210, PABPN1, PEG10, PEX16, PFKP, PIP4K2A, PPIB, PRPF19, QPCTL, RAB27A, RFC3, RHOG, RPS29, RRBP1, SFXN2, SIGMAR1, SKIC3, SLC25A40, SMC1A, SUPT16H, SYNGR2, SYT11, TELO2, TOR1AIP1, TTC7A, TWF1, U2AF2, UBIAD1, UBR5, VWA8, YY1, ZC3H15

Column: 41419_2024_6999_MOESM3_ESM.pdf-4-TMEM70
Genes (81): ADRM1, ARFGAP2, ARFGEF1, ASCC1, AUP1, BIRC3, CALU, CLPTM1, COX6C, CYFIP2, DCD, DDX41, DDX50, DEK, DPP4, EFR3A, EIF2AK2, EIF2B4, EIF2B5, EIF3H, EXOC7, FAM120A, GNAI3, HLA-A, HLA-DPA1, IDH2, IQGAP2, KDELR1, KIDINS220, LONP1, LPGAT1, MKI67, MTX1, NLRX1, NME1-NME2, NXT2, OPA1, P4HB, PARP9, PDCD6IP, PIGT, PIK3R6, PNPLA6, PPP1R21, PPP6R2, PPP6R3, PRDX6, PRPS1L1, PSMC5, PSMD11, RAB1A, RAD21, RBMX, RCC1, RER1, RIOK2, RPAP1, RPL37, RSL1D1, RUNX2, RUNX3, SGPL1, SHARPIN, SNRNP200, STIM1, STRIP2, STX11, TARDBP, TINCR, TM9SF3, TNIK, UBR3, UBR4, USP10, VPS4A, WDR48, YTHDF3, ZBTB32, ZC3H7B, ZNF281, ZNF318

Column: 41419_2024_6999_MOESM3_ESM.pdf-5-PDS5B
Genes (85): AAR2, AHNAK, AKAP8L, AP2M1, ARID3B, CCDC61, CGGBP1, CHERP, CHLSN, CLASP2, CNOT1, CNOT11, COMMD2, DAP3, DDX23, DHRS2, DICER1, DLAT, EEFSEC, EIF2B3, ERLIN1, EXOC3, EXOC5, FANCI, FMR1, FTSJ3, GNB1, GOLGA2, GTF3C2, GTPBP1, HAUS6, HDAC1, HEATR3, HYOU1, KDM1A, KPNA1, LARP4B, LAS1L, LEMD2, LPCAT4, MON2, MRPL46, MTOR, MYO3B, NAT1, NDUFA10, NWD2, PARP14, PCK2, PDLIM5, PEX1, PGAM1, PISD, POLR1C, POLR2H, POLRMT, PQBP1, PSMA3, PSMB3, PSMD14, PSMD6, PSME3, RAB3GAP2, RAB7A, RANBP2, RBM22, RFWD3, RNF31, SFXN4, SLC16A1, SLC27A2, SLC39A14, SLFN13, SMARCA4, TASOR, TBC1D10A, THRAP3, TMEM120B, TMEM160, TMEM258, TRAPPC9, UFL1, USP39, VPS18, ZMYM3

Column: 41419_2024_6999_MOESM3_ESM.pdf-6-CHD4
Genes (84): ACOT9, ANKRD17, AP1G2, AP2A1, AQR, ARHGAP11A, ARHGDIA, ATAD3B, ATR, BCKDK, BIVM-ERCC5, BNIP1, BUB3, BYSL, CEBPZ, CNBP, COPG2, COPS5, CPSF6, CTTN, DBR1, DSP, DTL, DVL2, EBP, ELP3, FASTKD3, FHOD1, HMGB1, INTS11, JUP, KHSRP, LPO, LSM14A, MACF1, MAP7D1, MCM4, ME2, MITD1, MRPS22, MRTO4, NAT10, NIFK, NUP214, OPTN, OXSR1, PDHB, PIBF1, PLEKHG4, PRPF6, PSMA6, PSMB10, PSMC6, PSMD3, PSME2, PTPRC, PTRH2, RAB35, RAD50, RCOR3, RGS14, RIOX2, SACS, SEH1L, SEPTIN1, SLC25A20, SMPD4, SRPRA, SSRP1, STK10, STK17B, STXBP3, TAX1BP1, THAP11, THYN1, TMX3, TNFRSF9, TRIM56, TTF2, TYK2, UBE4A, WBP11, WDR77, XPO6

Column: 41419_2024_6999_MOESM3_ESM.pdf-7-COLGALT1
Genes (78): ABHD12, ACTA2, ACTN4, AKAP10, ARHGEF1, BRAT1, CAPZA1, CDC73, COMMD3-BMI1, CTNNBL1, DDX54, EEF1A1, EFHD2, EIF5, ELOVL5, FRYL, GNL2, GRK2, HSPA8, IMMT, INTS10, INTS5, IQGAP1, ITPR1, KRT1, LAP3, LSP1, MAD1L1, MPRIP, MYH10, MYH14, MYH9, MYL12A, MYL6, MYO1G, NARS1, NUP188, NUP85, OSBPL3, RFT1, RPL10, RPL10A, RPL11, RPL12, RPL13, RPL13A, RPL14, RPL15, RPL18, RPL19, RPL27, RPL27A, RPL3, RPL31, RPL7, RPL7A, RPL8, RPS11, RPS14, RPS18, RPS27A, RPS4X, RPS7, RTTN, SLC25A17, SLC25A3, SLC25A5, TBC1D9B, TPM3, TPM4, TRIM21, TSG101, TUBA1C, TUBB, USP12, VDAC1, ZCCHC3, ZWILCH

Column: 41419_2024_6999_MOESM3_ESM.pdf-8-Unnamed_0
Genes (65): ATAD3A, ATP5F1A, ATP5F1B, CAD, CAMK2D, CAPZA2, CCDC102A, CHCHD3, CLTC, DOCK2, FLNA, GCN1, H3-3B, HBB, HLA-B, HNRNPU, HSP90AB1, HSPA9, HSPD1, KRT2, KRT5, MGST3, MVP, MYO18A, PABPC1, PARP4, PCDHGC5, PRKDC, RPL17-C18orf32, RPL21, RPL22, RPL23, RPL24, RPL26, RPL28, RPL30, RPL32, RPL34, RPL35A, RPL36, RPL9, RPLP2, RPS15, RPS17, RPS2, RPS20, RPS23, RPS25, RPS26, RPS27, RPS3, RPS5, RPS6, RPS8, RPS9, SFPQ, SLC25A6, TAPBP, TRAF1, TRMT1, TUBB4B, USP10, VDAC2, VDAC3, XRCC6

Column: 41419_2024_6999_MOESM3_ESM.pdf-9-NACA
Genes (69): ACTBL2, ACTR2, ACTR3, ATP2A2, ATP5F1C, C4BPA, CAPRIN1, CFL1, CXCR4, DHCR7, DHX9, DNAJA1, DNAJA2, DPM1, EEF2, EIF2S1, EIF2S3, EPRS1, FAU, FLII, FXR1, G3BP1, GAPDH, GRN, H4C13, HLA-B, HLA-DQA1, HLA-DRA, HNRNPA2B1, HNRNPF, HNRNPH1, HNRNPK, IGK, IGLL1, LCP1, LMNA, LOC102724971, LRPPRC, LRRFIP2, LSM4, LYPLAL1, NAP1L1, PCM1, PHB2, PPP1CA, PTBP1, RAB21, RAC2, RCN1, RPA1, RPL38, RPS10, RUVBL2, SAMHD1, SAMM50, SEC61A1, SFXN1, SLC25A1, SLC25A22, SLC35E1, SQSTM1, STAT1, TAGLN2, TIMM50, TNFRSF8, TOMM22, TUFM, XRCC5, YBX1

Column: 41419_2024_6999_MOESM3_ESM.pdf-10-DKFZp686K03196
Genes (73): ABCF1, ANKRD44, APOB, ARPC1B, ARPC5, ATXN10, C1QB, C1QC, CCDC50, CDIPT, CGN, COPA, CSE1L, DDB1, DLST, DNAJC11, DRG1, ENO1, ERLIN2, FDFT1, GNAI2, HADHB, HCLS1, HSP90B1, IFI16, IMPDH2, IPO9, KARS1, LACTB, LPCAT1, MAD2L1, MAGT1, MSH6, MT-CO2, MTCH2, MYO1C, NCLN, NONO, NOP2, OXA1L, PCBP1, PCBP2, PCMT1, PGAM5, PHB1, PKM, PRKRA, PUM1, RAN, RAP1B, RCN2, RNF213, RPN1, RPS24, RRAS2, SEC61B, SMN1, SNRPD2, SRSF1, SRSF3, SSBP1, SSR1, SSR4, STAT3, SURF4, TAP1, TMEM43, TMPO, TOMM40, UQCRC2, VTN, YTHDF2, ZC3HAV1

Column: 41419_2024_6999_MOESM3_ESM.pdf-11-CLU
Genes (73): ABHD14B, ACSL4, AIFM1, ARHGEF2, ARMC6, ATP5F1D, ATP5PO, BTRC, C3, CANX, CCT2, CCT5, CEPT1, CHMP4B, DCAF1, DECR1, DHX30, EEF1E1, EEF1G, EIF2S2, EIF3F, ELAVL1, ELMO1, FASN, FASTKD1, FASTKD5, FKBP11, FMNL1, G3BP2, GCDH, GIMAP1-GIMAP5, GLUD1, H1-3, HLA-A, HNRNPA3, IDH3B, IPO7, KIF21B, KRT6A, KRT74, LARP1, LDHA, LRCH4, MMP24, MMS19, MSN, MYO1C, MYO6, NFKB2, PABPC4, PRDX3, PSD4, PYCR2, RAB10, RARS1, RBCK1, RECQL, RHOA, RPL22L1, RUVBL1, SCAMP3, SDF4, SMC4, SPTLC1, SRPRB, TNPO3, TPRN, TUBB4A, UCK2, YBX3, YWHAB, YWHAE, YWHAH

Column: 41419_2024_6999_MOESM3_ESM.pdf-12-TNLG8A
Genes (72): AFG2A, AHR, ARCN1, ARGLU1, ASCC3, ATP5PD, BDH1, CALR, CIP2A, COPB1, COXFA4, CSDE1, CYC1, DENND3, EIF3CL, EIF3E, ELOB, EXOC2, EXOC4, FABP3, FTH1, HACD3, HAX1, HSPH1, ICMT, IPO5, KRT16, KTN1, LBR, LRRFIP1, MOGS, MYCBP2, NUDT21, ORM1, PAICS, PCNA, PDIA3, PIK3AP1, POLD1, PPP6C, PPP6R1, PRF1, PSMB2, PURB, PYCR1, PYCR3, RBBP4, RBM39, RIF1, RPL37A, RTRAF, SACM1L, SERPINA1, SF3B3, SIPA1, SKP1, SLC25A4, SLC3A2, SLC7A5, SNRPB, STOML2, STT3B, TBK1, TCP1, TMEM126A, TOP1, TRAF2, UBAP2L, UPF1, XPO7, YME1L1, YWHAQ

Column: 41419_2024_6999_MOESM3_ESM.pdf-13-CSNK2A1
Genes (70): A2M, ACAD9, ANAPC7, APOA1, CD48, CEP55, COPB2, CS, CYCS, DDX24, DHX15, DPYSL2, DTX3L, DYNC1H1, EIF3G, ERGIC1, FDXR, FERMT3, GNB2, GOT2, HAUS4, HAUS5, HDAC2, HELLS, HGH1, HLA-DPB1, HLA-DQA1, HNRNPL, HRNR, KEAP1, LPXN, LRRC59, LYN, MAGED2, MDN1, NUP107, NUP205, OGDH, PDHA1, PDIA6, PFN1, PLGRKT, POTEF, PRPF8, PSMD12, PSME1, PTBP3, RAE1, RASAL3, RDH11, RFC2, RICTOR, RPA3, RUSF1, STOM, STT3A, SUCLG1, SUCLG2, TARS2, TF, TIMM44, TMEM33, TNFAIP3, TOP2A, TRAFD1, TUBG2, VAPA, VRK3, WARS1, WRNIP1

Column: 41419_2024_6999_MOESM3_ESM.pdf-14-GBF1
Genes (28): ABCC1, AHCY, AIMP2, ALDH18A1, ANKRD22, ANXA1, ANXA6, APRT, ASCC2, B3GALT6, CIAO2B, COQ8B, DNAJB11, EIF4A3, HSD17B10, HSPA1B, ILK, KRT17, LTN1, MSH2, OAS2, PIK3R4, PSMD13, RBM28, RHOT2, SLFN11, TEP1, XDH
